Paper: PMC8072284
Gene lists read by software from the paper's tables and supplementary files (Rummagene). Names were converted to human gene symbols, whatever the organism studied; row order is not kept.

Column: fmolb-08-659610.nxml--Mediator
Caption: (O-GlcNAcylation/N-GlcNAcylation), and all affect the location and functionality of hnRNP A1 (Figure 1B and **Table 1**)  Post-translational modifications of hnRNP A1S6K2VRK1PERKDNA-PKcsDNA-PKcs MNK1AKTMNK1, MNK2PRMT3PRMT5PRMT1TRAF6SPSB1 with Elongins B & C and Cullins 2 & 5USP7, USP5unknownUbc9aOGTaPARP1
Genes (11): AKT1 EIF2AK3 OGT PARP1 PRKDC PRMT1 PRMT3 PRMT5 RPS6KB2 TRAF6 VRK1
